Paper: PMC10680839
Gene lists read by software from the paper's tables and supplementary files (Rummagene). Names were converted to human gene symbols, whatever the organism studied; row order is not kept.

Column: media-3.xlsx-Supplementary_Table_2-Supplementary_Table_2_Differentially_expressed_genes_identified_from_subclustering_InSituType-assigned_T_cells_and_mononucleic_phagocytes
Caption: of view (FOVs), 40 FOVs passed the applied quality filters (See Methods, Table 1, **Supplementary Table 1**)  Supplementary Table 1: Number of cells that passed QC on primary tumor FOVs.Supplementary Table 2: Differentially expressed genes identified from subclustering InSituType-assigned T cells and mononucleic phagocytes.Supplementary Table 3: Differential gene expression using "FindMarkers" between malignant proximal tubule cells and normal proximal tubule. These cells were used for LASSO regression and genes selected by LASSO for final model.Supplementary Table 4: Abundance differences for cell phenotypes in the tumor and stromal FOVs of the cohorts. Positive estimate indicates lower abundance in IO Naïve non-sarcomatoid.Supplementary Table 5: Association of Ripley's K between cohorts in tumor and stromal FOV tissue at a radius of 150px (27um). Negative Estimate values indicate lower clustering in IO naïve non-sarcomatoid samples.Supplementary Table 6: Differential gene expression of primary ccRCC tumor and stroma samples between cohorts.Supplementary Table 7: Differential gene expression for each cell phenotype in primary tumor FOVs between pre- and post-IO.Supplementary Table 8: Differential gene expression in stromal FOVs, between pre- and post-IO primary samples.Supplementary Table 9: Differential gene expression for each phenotype on primary tumor FOVs before undergoing IO with and without sarcomatoid features.Supplementary Table 10: Differential gene expression for each phenotype on primary stromal FOVs before undergoing IO with and without sarcomatoid features.Supplementary Table 11: T-test results comparing bivariate Moran's I of ligand/receptor pairs from EMT gene set in tumor and stromal FOVs.Supplementary Table 12: T-test results comparing bivariate Moran's I of ligand/receptor pairs from IL6/JAK/STAT3 signaling gene set tumor and stromal FOVs.Supplementary Table 13: Comparisons between ITGAV and COL4A1 abundance in the tumor and stromal compartments.Supplementary Table 14: Results of beta-binomial modeling of phenotypes between cohorts of the validation mIF.Supplementary Table 15: Nanostring CosMx SMI probe targets.Supplementary Table 16: Kidney Cell Atlas phenotype names before (InsituType_Manual) and after (Final) collapsing similar cell types
Genes (230): JCHAIN EIF5A IFITM1 PTPRCAP ITGB2 ITGAX GADD45B MKI67 CSF3R EZH2 BIRC5 DNMT1 MS4A4A DCN LAMP2 COL3A1 BTG1 ICAM1 CD68 CD81 TNFRSF9 COL1A2 PSAP STAT4 SLC40A1 CD2 H4C3 CD37 ITGA1 CLEC4E PTPRC ITM2A CD52 COL9A2 ANXA2 S100A10 KLRK1 CLEC7A ETS1 ACTA2 SQSTM1 TIMP1 HLA-B TLR2 TYMS CD59 CCL4 LTBR HMGB2 LYZ STAT1 CXCL16 FABP5 COTL1 LGALS3 IL2RG EOMES CHEK1 GNLY GAS6 CD53 TNFRSF12A CD3D RGS2 DUSP2 CD24 SPP1 GPR183 TYROBP MZT2A CD63 C1QC CSK CIITA TUBB HSPA1A HSP90AB1 STAT3 KLRB1 GLUL RPL21 HLA-DPB1 FCGR3A ST6GAL1 S100A6 GSTP1 TPM1 DUSP1 HLA-DRA STMN1 CCL19 NPPC CD44 FCER1G RGS1 GPNMB MT2A CTNNB1 TGFBR1 ITK COL6A2 MYL9 BCL2L1 CTSW CCL3 CD9 GZMB LAG3 RGS5 TOP2A MYH11 MMP9 SOD2 CCL2 HLA-DQB1 MZB1 ZFP36 YBX3 FCGBP GZMA JUNB RPL37 IDO1 CD36 CASP3 BGN XBP1 HSP90AA1 HLA-DRB1 HLA-A FYN CD69 RPL34 C11orf96 CD14 RBPJ FPR1 COL1A1 CDKN3 PTGES3 LTB LAIR1 SRGN CAV1 H2AZ1 IRF4 CST7 FOS FN1 HLA-DRB5 CRIP1 CXCL10 IFNGR1 C1QB FYB1 CD163 IL7R CD55 IGFBP7 CSF2RA IL13RA1 VIM RPL22 VCAN CD74 IL32 NCR1 HSP90B1 PCNA TUBB4B IL2RB SERPINA1 LUM CCL5 HLA-E DUSP4 GZMK SELENOP IL4R CCL4L2 CXCL9 CSF1R MAPK14 OLR1 UBE2C FGR HLA-C PECAM1 IFNGR2 COL4A2 IL6ST MGP CD8A CD27 S100A8 TXK CXCR4 CCL3L3 CALM2 S100A9 TPM2 HLA-DQA1 RAC2 IFITM3 RAC1 LGALS9 TAGLN CCL18 HLA-DPA1 SAT1 S100A4 THBS1 PRF1 MIF CCL21 TYK2 RPL32 GPX3 ARHGDIB GPX1 B2M CALD1 SELL CENPF NKG7 CALM3 HIF1A C1QA ITGAL AZU1

Column: media-3.xlsx-Supplementary_Table_6-Supplementary_Table_6_Differential_gene_expression_of_primary_ccRCC_tumor_and_stroma_samples_between_cohorts; media-3.xlsx-Supplementary_Table_7-Unnamed_8; media-3.xlsx-Supplementary_Table_8-Unnamed_8; media-3.xlsx-Supplementary_Table_9-Unnamed_8; media-3.xlsx-Supplementary_Table_10-Unnamed_8; and 1 more
Genes (947): HLA-DRB5 CLU FYB1 TGFBR2 NLRP2 RGS2 OLR1 ARTN CCL4L2 SOX2 HDAC5 SNAI2 EPOR ANGPT2 VTN TNFRSF10D C1QB TNFRSF11B CD37 SPRY2 TGFBR1 CLEC12A ANGPTL1 IL27RA CLEC4E FGFR2 NTRK2 GPER1 CPA3 IGF1 CYSTM1 GZMB HDAC3 BCL2L1 CRP PTK6 MMP8 MMP10 HPGDS ACVR2A IFNL2 EPHB3 THBS2 IL1R1 DUSP2 KRT4 ERBB2 MZB1 KRT80 PDGFC HAVCR2 IL13RA1 IL15 CXCR4 ITGA2 ITGA1 SELPLG CD14 IFNG CD44 TFEB GPX1 RUNX3 SLPI WNT9A CRYAB CXCL16 TGFB2 CXCL12 HLA-C NFKB1 TLR5 TYROBP EFNA5 IL2 CD164 EFNB3 NDRG1 ITGAX NR1H4 OAS1 RARG CCL4 ADGRG3 IL6ST RBPJ RAD51 COL18A1 TLR7 SLC40A1 CXCL1 TLR1 CUZD1 RSPO1 S100A4 CASR BMP2 IL7R CD74 LAMP3 IL36G PRSS2 KRT19 VEGFD MMP9 EPHB2 CD47 LUM CLEC4A FCER1G IRF3 IL2RA MS4A4A SMAD2 ESAM INS OLFM4 MAPK14 LMNA STAT1 WNT3 PTGES TP53 HSP90AB1 CCL28 ADIRF WNT10B ACKR3 IL12RB1 FZD5 ADGRG5 ITGAM FPR1 CXCR5 EPHA2 H2AZ1 HSP90AA1 RPS4Y1 ICAM2 HCK HLA-E CCL13 THBS1 CSF3R SAT1 BMP5 MGP SST CXCL3 CFLAR YES1 IL2RB IFNA1 NGFR CDH11 CSF2 BEST1 RXRB CENPF LEFTY1 HTT TIMP1 CLEC14A ITGB4 IFITM1 EPHA3 TNFRSF10A TNFRSF1B HCAR2 ABL2 ARHGDIB DPP4 NR3C1 CD48 NLRC4 WNT7B LY6D BGN MT1X GC TNFRSF21 LAIR1 AZGP1 SYK HLA-B CD9 ADGRB2 ATF3 ATR EOMES ICAM1 EIF5A HLA-DPA1 NLRC5 TXK PSCA STAT5B IL15RA DUSP4 KRT6C NRG1 CD84 HSPA1A ITGB6 IL1RAP NPPC COL4A5 EZR ACVR1B CXCL10 TNFSF10 TPM2 VWF HDAC4 VCAN EPHA7 TNFRSF14 BID CX3CL1 QRFPR STAT5A DUSP1 STAT4 CALM1 CCRL2 SELENOP IGF2R GZMA COL5A3 APP FYN HSPA1B IL4R MXRA8 CCL2 CD59 NR1H2 COL5A1 KRT86 SERPINA1 IL20RA IDO1 KRT7 PRF1 IL34 POU5F1 COL6A2 PDGFD AR PDGFB NPPB S100B EFNB1 CTNNB1 TUBB4B ST6GALNAC3 PTGIS IFNAR1 TLR8 KRT18 TWIST1 FZD8 CD40LG MIF ARF1 TPM1 CCL11 MYH11 NRXN3 S100A10 MAP1LC3B APOB PF4 TNFAIP6 LEFTY2 RAMP3 FFAR4 ITGA3 IGFBP6 COL9A3 ZFP36 PSAP KRT1 LYN BMP7 CD163 INHA DDC FOS TNFSF14 ADGRA2 TBX21 ADGRA3 CALD1 ADIPOQ LGALS3 ICOS CD81 NPR1 CCR1 MMP2 IL12RB2 LAG3 MAPK13 PTGES3 DST GLUL CMKLR1 PTHLH CSK ITGA9 MMP7 FGF1 CELSR1 JAK2 EGFR TNFSF18 ADGRG6 HLA-DRB1 PECAM1 IGFBP5 NOSIP PPARD ITGB1 WNT5A CLEC2B MKI67 SIGIRR TPSB2 FLT3LG IL6 CSF2RA PDCD1 FGF7 EPCAM PPARG CAMP RARA IGFBP3 PTPRC SQSTM1 JAG1 DNMT3A ACTA2 COTL1 BAG3 ICAM3 HMGB2 KRT24 RELT TAP2 CCL23 COL1A1 IL11 SOD1 FCRLA BMP1 IER3 TNFSF9 HCST CHGA SOD2 RPL21 GADD45B FASN DDR1 HLA-DQB1 KRAS NPR3 COL21A1 HSP90B1 MET BMPR1A CD38 ST6GAL1 LDLR WNT2B CCL18 TACSTD2 NKG7 GLUD1 IL22RA1 XCL2 RPL22 COL8A1 APOA1 APOD COL9A1 CLEC5A ANGPT1 MMP1 CXCL2 CD34 CD24 TOX CCR5 S100P MMP19 ELANE ADGRF4 IL1RN VIM HMGN2 CD58 C11orf96 CPB1 ADGRG1 ADGRE1 CD8B CLEC4D REG1A CALM2 IRF4 CD52 CLDN4 BMP3 TNFRSF4 RYK RGCC IL32 CASP3 HBA1 STMN1 ADGRF1 MYC TAP1 SAA2 TSHZ2 SEC23A TAGLN INHBB CD80 CXCL8 CDKN3 CD53 SEC61G FGF2 CDH5 IL33 ITGB8 TNFRSF10B VPREB3 PARP1 C1QA GZMH XCL1 DNMT1 PNOC CD69 IL1A SERPINB5 KRT8 LGALS1 TSLP MARCO CXCR1 GDF3 TWIST2 PTGS1 FGG FZD3 GATA3 ARG1 S100A9 IL17RA ITGB2 CD300A PPBP COL11A1 CXCR6 CAV1 PTTG1 BRCA1 MRC2 AXL ATG10 DMBT1 FGF18 TNFRSF17 BAX TTR ANXA4 COL15A1 CALM3 IL18R1 LGALS9 NR1H3 FGFR3 CD3G TCL1A MERTK GPX3 LIFR PTGDR2 WNT2 CD27 FAS CXCR3 MMP14 COL9A2 IL1R2 CLOCK MECOM IL16 LIF SRC CCL15 GSTP1 RPL37 TNFRSF18 OXER1 ITM2A ABL1 TGFB1 IFIT1 UCP1 IL1B ANGPT4 CD55 ADGRL2 FOXP3 CST7 WNT11 ETV4 SRGN CCL3 TNFRSF12A IL17A VEGFC FES COL5A2 KRT14 TYK2 PTGDS KRT13 C5AR2 CALB1 CD68 DNTT BMP6 NOTCH1 ETV5 OAS2 OXGR1 RORA DHRS2 RPL34 ANXA1 CIDEA SFN ADGRG2 LYZ CSF3 VCAM1 TNFSF13B KRT20 SCG5 HSD3B2 CCL3L3 RGS5 JCHAIN CTSG GCG IL33R IFIH1 NCR1 BECN1 IL17D ITGA6 CTLA4 GPR183 NOD2 CSF1R CEACAM1 RB1 PDGFRA BMX VSIR COL27A1 GDF15 CCL8 KRT6B PHLDA2 LPAR5 SELL IAPP S100A8 IGF2 COL17A1 RXRA KLF2 MMP3 CD86 AHR SPINK1 TNFSF15 IL18 PLAC8 RSPO3 KRT5 YBX3 EFNB2 HLA-DQA1 LGALS3BP CD36 BTK CD63 SMARCB1 CHEK2 ITGAV OASL COL12A1 BTG1 HILPDA PPARA OSMR AKT1 KRT16 OAS3 DUSP5 G6PD CXCL5 ADM2 IGFBP7 JUNB VHL ENG INSR SAA1 RARRES1 SMO CD70 PDGFRB SUCNR1 EFNA4 KITLG MAF LTF AQP3 PGF FKBP11 KRT6A P2RX5 EPHB6 AGR2 TLR3 IL23A AZU1 EZH2 WNT5B CXCL9 MMP12 TGFB3 ADGRF5 IL10RA SPARCL1 ADGRL1 CIITA FZD6 ADGRL4 TEK TNFRSF13B CCL19 HDAC11 PIGR TSC22D1 IFNB1 ROR1 NFKBIA VEGFA SLC2A1 FCGR3A CCR7 CCL21 MAML2 CD2 HBB TYMS FFAR2 TUBB CD33 COL14A1 PDCD1LG2 UPK3A IL7 ADGRB3 GDF10 MPO IL17RE HIF1A SNAI1 SOX9 NOTCH3 CD3E EPHB4 SPP1 S100A6 HLA-DPB1 PTGS2 RAMP1 ANXA2 CRIP1 IL6R ACKR4 SPRY4 P2RY12 SOX4 CD28 SMAD4 SOSTDC1 ALCAM VEGFB HLA-A FOXF1 PROK2 CLCF1 CLEC10A MZT2A CD83 CXCR2 CD3D BST1 COL6A1 TNF TNFRSF19 SCGB3A1 LTBR CCND1 KLRK1 CD79A FGF12 B2M CX3CR1 KLRB1 FGF13 ACTG2 GPBAR1 TIE1 IFNGR2 ICOSLG CCL20 PROKR1 RSPO2 RELA EGF TIGIT UBE2C ACVRL1 SERPINA3 IL17B ESR1 MTOR ITGAE LY75 CEACAM6 FABP4 CD8A WNT7A HDAC1 CTSW CASP8 ITGAL CNTFR MS4A1 HLA-DRA TNFSF12 BATF3 GDF9 SPOCK2 CD40 ADGRE2 KRT17 LEP CELSR2 LAMP2 ADGRD1 CD19 ACE KIT IL12B HCAR3 IL20 STAT6 CYP19A1 GZMK PTPRCAP ATM IL12A BMP4 COL4A1 EPHA4 CXCL14 RAC2 NANOG ERBB3 ADORA2A RARRES2 OSM MYL9 IFI27 DLL1 MX1 ADGRE5 CCL7 MSMB CCL26 CD4 IL3RA CXCL6 FCGBP TNFRSF1A IL24 H4C3 CD5L TPSAB1 ADGRF3 CXCL17 ITGB5 HSPB1 RARB LTB KRT10 PTGES2 PGR FLT1 RAMP2 PCNA TLR2 LCN2 PTK2 FASLG KLK3 BCL2 FGR CD274 CCR10 SLC2A4 CSF2RB NRXN1 COL16A1 NRIP3 IGF1R CHEK1 CSF1 TNFRSF11A CYP1B1 NPR2 EFNA1 TLR4 BMPR2 IL17RB COL1A2 PDGFA S100A2 IL10 RGS1 IFNGR1 CDKN1A SMAD3 FZD4 TNFSF8 JUN TOP2A INHBA RNF43 BST2 CLEC2D KRT23 FABP5 CD276 ITK BBLN TM4SF1 ETS1 MMP16 GNLY ATG5 GAS6 CCL5 DCN CCR2 NLRP3 TNFSF4 PLA2R1 IL2RG IFNAR2 JAK1 BIRC5 NOTCH2 RPL32 RIGI IFITM3 KDR IL10RB GPNMB C1QC GDF6 CLEC1A MST1R STAT3 FZD7 ATG12 KRT15 SREBF1 ACE2 G6PC2 ADGRV1 MRC1 CDH1 GDNF MT2A EMP3 COL4A2 B3GNT7 TNFRSF9 AHI1 FFAR3 HGF CHI3L1 IFNL3 CSHL1 FGFR1 CFD COL6A3 NRG4 IL11RA DUSP6 CD209 HSD17B2 FGF9 NLRP1 FN1 DDIT3 DDR2 GSN CLEC7A ENTPD1 AREG WIF1 ACKR1 XBP1 RAC1 ACVR1 COL3A1 FZD1 ITGA5 SERPINH1
